Paper: PMC3842375
Source: Rummagene, which extracts columns of genes from supplementary tables. Genes are given as human symbols even where the study used another organism, and not in the table's order.

Column: v1.xml-Table_1-Gene
Genes (10): CXCL8, IL10RA, IL17A, IL1B, IL1RN, IL2RB, IL4R, IL6, IL7, IL7R
